Paper: PMC11794859
Source: Rummagene, which extracts columns of genes from supplementary tables. Genes are given as human symbols even where the study used another organism, and not in the table's order.

Column: 41467_2025_56533_MOESM5_ESM.xlsx-all_CCC_ligand_receptor-ligand
Genes (209): ADM AGRN ANGPT2 ANGPTL2 ANGPTL4 APELA APLN APOA1 APP AREG BDNF BMP2 BMP4 BMP5 BMP6 BMP7 CADM1 CADM3 CD46 CD55 CD99 CDH1 CDH2 CDH3 CDH5 CLCF1 CLDN1 CLDN11 CLDN3 COL1A1 COL1A2 COL2A1 COL3A1 COL4A1 COL4A2 COL4A4 COL4A5 COL4A6 COL6A1 COL6A2 COL6A3 COL9A1 COL9A2 COL9A3 CXCL12 DLK1 DLL1 DLL3 DLL4 DSC2 DSC3 EDN1 EDN3 EFNA1 EFNA3 EFNA4 EFNA5 EFNB1 EFNB2 EFNB3 EGF ENHO ESAM F11R F2 FGF10 FGF17 FGF19 FGF2 FGF20 FGF4 FGF8 FLRT2 FLRT3 FN1 GAL GAS6 GDF11 GDF15 GDF3 GDF6 GDF7 GJA1 GJA5 GJC1 GRN HBEGF HSPG2 IGF1 IGF2 IGFBP3 IHH IL11 JAG1 JAG2 JAM3 KITLG L1CAM LAMA1 LAMA4 LAMA5 LAMB1 LAMB2 LAMC1 LAMC2 LAMC3 LPAR2 LRFN4 LRRC4B MDK MIF MPZ MPZL1 NAMPT NCAM1 NODAL NPPB NRG1 NRG2 NRXN1 NRXN3 NTF3 NTF4 NTN1 NTN4 NTS OCLN PCDHA10 PCDHA12 PCDHA4 PCDHB10 PCDHB16 PCDHB2 PCDHB5 PCDHGA10 PCDHGB6 PCDHGB7 PDGFA PDGFB PDGFC PDGFD PECAM1 PGF POMC PPIA PRNP PROC PROS1 PRSS1 PRSS2 PSAP PTH2 PTN PTPRM PTPRS RBP4 RELN SDC1 SDC2 SELE SEMA3A SEMA3B SEMA3C SEMA3D SEMA3E SEMA3F SEMA3G SEMA4C SEMA4D SEMA4G SEMA5A SEMA5B SEMA6A SEMA6B SEMA6D SHH SLIT2 SLITRK6 SPP1 SST TAX1BP3 TENM3 TENM4 TGFB1 TGFB2 TGFB3 TGM2 THBS1 THBS2 THBS3 THBS4 THY1 TNC TNFSF12 TNXB TUB VEGFA VEGFB VEGFC VTN WNT11 WNT16 WNT2 WNT2B WNT3 WNT3A WNT4 WNT5A WNT5B

Column: 41467_2025_56533_MOESM5_ESM.xlsx-all_CCC_ligand_receptor-receptor
Genes (176): ABCA1 ACKR3 ADGRA2 ADGRB2 ADGRE5 ADGRG1 ADGRG6 ADGRL1 ADGRL2 ADGRL3 APLNR AR AXL BSG CADM1 CADM3 CADM4 CALCRL CD177 CD44 CD47 CD72 CD74 CD99 CD99L2 CDH1 CDH11 CDH2 CDH3 CDH5 CLDN1 CLDN11 CLDN3 CLSTN1 CLSTN2 CLSTN3 CXCR4 CYSLTR2 DAG1 DSCAM DSG2 EDNRA EDNRB EGFR EPB41L1 EPHA1 EPHA2 EPHA4 EPHA7 EPHB1 EPHB2 EPHB3 EPHB4 EPHB6 ERBB3 ERBB4 ESAM F11R F2R F2RL1 F2RL2 FGFR1 FGFR2 FGFR3 FGFR4 FLRT2 FLRT3 FLT1 FLT4 FZD1 FZD2 FZD3 FZD4 FZD5 FZD6 FZD7 FZD8 GABBR1 GALR2 GJA1 GJA5 GJC1 GLG1 GPR19 GPR37 GRIA3 GRM3 GRM4 IGF1R IGF2R JAG1 JAM3 KDR KIT KLRG1 L1CAM LRP1 LRP8 LRRTM1 LRRTM4 LTB4R MCAM MERTK MPZ MPZL1 NCAM1 NLGN1 NLGN2 NOTCH1 NOTCH2 NOTCH3 NOTCH4 NPR1 NR1H2 NR1H3 NTRK2 NTRK3 NUCLEOLIN OCLN OPRD1 PARD3 PCDHA10 PCDHA12 PCDHA4 PCDHB10 PCDHB16 PCDHB2 PCDHB5 PCDHGA10 PCDHGB6 PCDHGB7 PDGFRA PDGFRB PECAM1 PILRB PLAUR PLXNA1 PLXNA2 PLXNA3 PLXNB1 PLXNB2 PLXND1 PPARA PROCR PTGDR PTGER4 PTH1R PTPRD PTPRF PTPRM PTPRS PTPRZ1 ROBO1 ROBO2 RORA SDC1 SDC2 SDC3 SDC4 SORL1 SORT1 SSTR2 STRA6 SV2A TEK TGFBR2 TLR4 TMEM219 TNFRSF12A TNFRSF21 TYRO3 UNC5B UNC5C UNC5D VCAM1 VLDLR

Column: 41467_2025_56533_MOESM8_ESM.xlsx-Table_S1_-_TRIAGE_genes_used_fo-v1gene
Genes (80): ALX4 BARX1 CDH22 CDX2 CELF4 CNPY1 COL2A1 CRTAC1 DLX1 DLX3 DLX4 DLX6 EBF2 EMX1 EN1 EN2 EVX1 FOXB1 FOXE1 GATA2 GATA3 GATA4 GDF6 GRM4 HAND1 HMX1 HOXB13 IRX4 LHX2 LHX5 LMX1B METAP1D MNX1 MSX1 NEUROG1 NKX2-2 NKX2-3 NKX2-5 NKX2-6 NKX6-1 NRN1 NTNG2 OLIG3 ONECUT1 ONECUT3 OTX2 PAX2 PAX3 PAX5 PAX6 PAX7 PAX9 PDX1 PITX2 PRAC1 PRAC2 PRSS16 RBFOX3 RNF220 ROBO3 RSPO1 SCRG1 SHH SIM1 SIM2 SIX1 SIX3 SLC32A1 SOX17 SRCIN1 SYT2 TBX15 TBX3 TBX5 TFAP2A TFAP2B TMEM132E TTLL6 UNCX ZIC4

Column: 41467_2025_56533_MOESM9_ESM.xlsx-rrcpint_peaks_comod_dsgenes-gene
Genes (409): ABTB3 ACAN ACOXL ADD2 ADRA2C AGRN AK8 ALDH1A2 ARHGAP29 ARHGAP40 ARX ASS1 AUTS2 BAMBI BARHL2 BARX1 BCL11A BCOR BMP3 BMP4 BMP7 BUB3 C1QL1 CACNG4 CACNG8 CADM1 CADPS CALY CAMK2N1 CAMTA1 CAPN6 CASZ1 CBX2 CBX8 CCBE1 CCDC8 CCKBR CCM2L CCNO CD40 CDC20B CDH22 CDH4 CDKN2A CDX2 CELF2 CELF4 CFAP46 CFAP65 CFAP74 CFAP77 CIMIP1 CNTFR CNTNAP2 COL13A1 COL18A1 COL1A1 COL2A1 COL4A2 COL4A6 COL5A1 CPEB1 CPXM1 CRABP1 CREB5 CRLF1 CRMP1 CRTAC1 CUX2 CXCL14 CYP26A1 CYP26C1 DBX1 DIO3 DLGAP4 DLK1 DLL3 DLX3 DLX4 DLX6 DMKN DMRTA2 DNAAF3 DNAJC22 DPYSL2 DPYSL5 DSP DUSP4 DUSP9 DYSF EBF1 EBF2 EBF4 ECEL1 EDN3 EEF1A2 EGFLAM EML1 EMX1 EN2 EOMES EPHA8 EPS8L1 ERG ESPN ESRRG ETS1 ETV5 EVX1 EYA2 FEZF1 FGF13 FGF17 FGF19 FGF4 FGF8 FHOD3 FLI1 FLT1 FLT4 FOXA1 FOXB1 FOXC1 FOXC2 FOXD1 FOXD3 FOXE1 FOXF2 FOXJ1 FOXP4 FRMD4A FXYD6 GABBR2 GAD1 GAL GATA2 GATA3 GATA4 GATA5 GATA6 GBX2 GDF6 GMDS GNAS GPC3 GPX8 GRIK3 GRM4 GSC GSX2 HAND1 HAND2 HCN4 HES4 HEY2 HHEX HLA-B HLX HMX1 HNF1B HOXB13 HOXB3 HOXB5 HS6ST2 HSPA12A HYDIN IGDCC3 IGF2 IGF2BP1 IGF2BP3 IGFBP5 IGSF21 IHH INSM1 IRX1 IRX2 IRX3 IRX4 IRX5 ISL1 JPH3 KCNG1 KCNH2 KCNJ5 KCNK12 KCNQ2 KIF19 KIF1A KIF5C KRT19 KRT7 LEF1 LHX1 LHX2 LHX5 LIN28A LIN28B LINGO1 LMO1 LMO2 LMX1A LMX1B LRMDA LRRC71 LRRN2 MACROD1 MAFB MAP1B MAP6 MCIDAS MDFI MECOM MEIS1 MEIS2 MEIS3 METAP1D MLXIPL MNX1 MSX1 MSX2 MTMR9 MYH6 MYO5B NAV2 NCAM1 NEFL NEUROG1 NFASC NFIB NGEF NGFR NICOL1 NKAIN4 NKX1-2 NKX2-2 NKX2-3 NKX2-5 NKX2-6 NKX2-8 NKX6-1 NOTO NPPB NR2F1 NR2F2 NR5A2 NR6A1 NRG2 NRN1 NRXN2 NTF3 NTM NTN1 NTNG2 NTRK1 NTRK3 OLFM1 OLIG3 ONECUT1 ONECUT2 ONECUT3 OTX1 OTX2 OVOL2 PAX1 PAX2 PAX3 PAX6 PAX7 PAX9 PDE2A PDGFB PDGFRA PDIA6 PDX1 PHACTR3 PITX2 PLCE1 PPIE PPP1R14C PPP1R1A PRAC1 PRAC2 PRDM16 PRDM6 PRKAG2 PROX1 PRRX1 PRRX2 PRSS16 PTCH1 PTH1R PTPRN2 RAB37 RAB3B RANBP17 RASGEF1A RAX RBFOX3 RBM20 RET RFX4 RGMA RIPK4 RNF220 ROBO3 RSPO3 RXRG SALL1 SALL3 SAMD11 SATB2 SCRG1 SCUBE3 SDK2 SEMA5B SEZ6L SFRP1 SFRP2 SHH SHISA8 SHTN1 SIM1 SIX1 SIX3 SIX6 SLC12A5 SLC30A3 SLC32A1 SLIT3 SMARCD3 SMOC2 SMUG1 SOX17 SOX18 SOX2 SOX3 SOX7 SOX9 SP5 SP6 SP8 SPAG6 SPEG SPON1 SPR SRCIN1 STC2 STK3 SYPL2 SYT5 SYT6 SYT7 TAFA4 TAL1 TBR1 TBX1 TBX15 TBX2 TBX20 TBX3 TBX5 TBXT TCF21 TCHH TEAD1 TEKT1 TENM4 TFAP2A TFAP2B THBD TJP1 TLX1 TMEM132E TMEM200C TNNI3 TNNT1 TNNT2 TRIM71 TROAP TSC22D3 TSPAN18 TTC6 TTLL10 TTLL6 TTYH1 TUBB2B TUNAR TWIST1 UBXN10 UNCX VAX1 VSTM2L WDR86 WFDC2 WNT11 WNT3 WNT3A WNT5A XKR6 ZBTB16 ZBTB7C ZEB2 ZFHX3 ZFHX4 ZIC2 ZIC3 ZIC4 ZIC5 ZNF503

Column: 41467_2025_56533_MOESM10_ESM.xlsx-Table_S3_-_Comodulation_genes_a-gene
Genes (190): ABTB3 ACAN ARHGAP29 ASS1 AUTS2 BARHL2 BMP4 BMP7 BUB3 CADM1 CAMTA1 CASZ1 CCBE1 CDC20B CDKN2A CDX2 CELF4 CFAP46 CFAP65 CFAP74 CFAP77 CNTFR COL13A1 COL2A1 COL4A2 COL4A6 CPXM1 CRLF1 CRMP1 CRTAC1 CYP26A1 DBX1 DLGAP4 DLK1 DLX3 DLX4 DLX6 DMKN DMRTA2 DNAAF3 DPYSL2 DPYSL5 DSP DUSP9 EBF2 EEF1A2 EGFLAM EMX1 EN2 EOMES EVX1 FLI1 FOXA1 FOXB1 FOXC1 FOXC2 FOXD1 FOXE1 FRMD4A GAD1 GAL GATA2 GATA3 GATA4 GATA5 GATA6 GDF6 GMDS GNAS GPC3 GRM4 GSC HAND1 HAND2 HES4 HHEX HMX1 HNF1B HOXB13 HOXB3 HOXB5 IGF2 IGF2BP1 IGF2BP3 IGFBP5 IHH IRX1 IRX3 IRX5 ISL1 KCNG1 KCNQ2 KIF19 KIF1A KRT19 LHX2 LHX5 LIN28B LINGO1 LMO2 LMX1A LMX1B MACROD1 MDFI MECOM MEIS1 MEIS2 MEIS3 METAP1D MNX1 MSX1 MSX2 MYO5B NAV2 NFASC NICOL1 NKAIN4 NKX2-2 NKX2-3 NKX2-5 NKX2-6 NKX2-8 NKX6-1 NR2F1 NR2F2 NR6A1 NRG2 NTM OLIG3 ONECUT1 ONECUT3 OTX2 PAX2 PAX3 PAX7 PAX9 PDGFRA PITX2 PPIE PRAC1 PRAC2 PRDM6 PROX1 PRRX1 PRSS16 PTH1R PTPRN2 RAX RBFOX3 RNF220 ROBO3 SALL1 SCRG1 SFRP1 SFRP2 SHH SHTN1 SIM1 SIX1 SIX3 SLC12A5 SOX17 SOX2 SOX7 SP5 SP8 SPAG6 SRCIN1 SYT5 TAL1 TBX2 TBX3 TBX5 TBXT TENM4 TJP1 TLX1 TNNT1 TROAP TTLL6 TWIST1 UNCX VAX1 WNT3 WNT5A XKR6 ZIC2 ZIC4 ZIC5 ZNF503

Column: 41467_2025_56533_MOESM12_ESM.xlsx-Sheet1-Gene
Genes (287): AAMDC ABCB9 ABO ACADVL ACHE ACP2 ACVR2A ADAMTS8 ADK ADO AGAP5 ALDH2 ALOX15 AMOTL1 ANKRD65 AP4M1 ARHGAP24 ARHGAP42 ARL17A ARL17B ARL6IP4 ARLN ARRB2 ARVCF ASNSD1 ATF1 ATF6B ATP2A3 ATP2B1 ATP5MC1 ATP5MK ATP8B3 BAG6 BCAR1 BTN3A2 C1GALT1 C4A C5orf47 CAMK1D CAPZA1 CBX1 CCDC71L CCND1 CCNE1 CCNE2 CCNT2 CDC16 CDC25A CDH11 CDH13 CDK2AP1 CEP170 CEP68 CFB CLCN6 CLDN7 CLEC18A CLEC18C CPEB4 CSK CSNK2B CTDNEP1 CTNND2 CTSW CYP21A2 CYP2D6 DACT3 DCAF16 DCAKD DIXDC1 DKK3 DMPK DMWD DYNC1I2 EDEM3 EIF2AK4 ELP5 EML1 ENPEP ERAP1 ERAP2 ERI1 EXOSC6 FBN2 FDFT1 FERMT2 FES FGF10 FHL3 FIBP FIGN FLOT1 FNDC10 FOLH1 FRK FZD2 FZD5 GATAD1 GJA1 GNAO1 GNB4 GOPC GPAT2 GTF2IRD2 GTPBP10 GUCY1A1 HAUS4 HEXIM1 HFE HLA-C HLA-DMA HLA-DQA2 HLA-DRB1 HSD17B8 HSD3B7 IGF2 IGFBP3 INKA1 INPP5B IP6K2 IRAK1BP1 ITGB5 JMJD7 KAT8 KCNK3 KDM6B KREMEN1 KYAT3 LACTB LGR4 LMOD1 LNPEP LRRC37A LRRC37A2 LY6G5B MACF1 MAD1L1 MADD MAP1B MAP3K11 MAPK4 MAPKAPK5 MAPT MARK1 MCC MED19 MED8 MFHAS1 MFSD6 MGRN1 MICB MOV10 MPHOSPH9 MPI MRC2 MRPS6 MST1R MTHFR MTMR9 MTRFR MYOZ1 NAA38 NADK NAGA NAV1 NBEAL1 NCR3LG1 NDRG2 NDUFAF6 NEIL2 NME6 NMT1 NOTCH4 NPPA NR1H3 NSF NSG2 NSUN6 NT5DC1 OAF OCIAD1 OPRL1 OR2H2 ORMDL1 PAQR5 PELP1 PFKFB2 PHACTR1 PLA2G4B PLEC PLEKHJ1 PPP1R18 PPP1R3B PREX1 PRICKLE1 PRKAR2B PROM1 PSORS1C1 PSORS1C2 PTPRJ RABL2A RAC3 RALGAPA1 RBM23 RBM6 RGS19 RNF123 RNF130 ROR1 RPL10A RPP25 RPRML RPS26 RSRC1 RTEL1 SBF2 SCAI SCAND3 SCRN2 SDCCAG8 SESN3 SF3A3 SGIP1 SLC10A4 SLC15A2 SLC16A1 SLC20A2 SLC24A3 SLC25A12 SLC26A1 SLC35E2B SLC5A11 SLC5A3 SMOC1 SNX11 SNX31 SNX32 SPATA20 SPIN2B SPTSSB SRR SRRT STEAP1 STEAP2 SUGCT SWAP70 SYNPO2L TBX2 TCEA2 TCF7L1 TCF7L2 TEX2 THSD4 TIE1 TLE1 TMBIM1 TMEM116 TMEM176B TMEM87B TMEM88 TNNT3 TPRA1 TRIM66 UBA7 ULK3 ULK4 UPF3A USP36 UTP11 VKORC1 WNT11 WNT5A WNT5B WWP2 ZDHHC5 ZFHX4 ZFP57 ZKSCAN3 ZNF100 ZNF165 ZNF589 ZNF768 ZNF827 ZSCAN12 ZSCAN23 ZSCAN31 ZZEF1
